Gene lists read by software from the paper's tables and supplementary files (Rummagene). Names were converted to human gene symbols, whatever the organism studied; row order is not kept.

Genes (712): SIK2, CLDN3, FAM222B, DIO2, LYRM9, CHSY3, CYP4X1, COL20A1, XKR4, PIK3C2G, STAB1, NWD2, RBM12B, MKLN1, AMT, CFP, PTPN5, CFAP74, TDRD6, ADGRB3, SLC2A12, TOR4A, GLRX5, DNAAF10, DQX1, KCNG1, MARCHF10, KLHL6, DGKG, CCDC167, ANKRD66, KCNJ12, IL20RB, ASS1, ARHGEF5, SPRY4, TAL1, SLC52A3, TMEM218, ACER2, FOXD2, ZKSCAN3, FLT4, PTPRCAP, DIXDC1, HPGDS, TTLL11, BRD10, TLE5, SLIT3, NTM, ZNF692, FGF13, COLGALT1, ABCA12, ZNF248, TREM2, CTTNBP2, SCN2A, PRMT8, ATXN2, TNR, GALR1, MAP3K5, WDR44, SPAG1, GREB1, TLE4, C14orf39, SLC5A11, EFCAB14, TTC38, CYP3A5, FBXL2, CFB, RNF130, ABCC3, C1R, GIMAP7, NXF1, ARHGEF39, ZFHX4, SNTA1, CYTH4, PAN2, SIRPB1, ZNF804A, RSPO1, TSPAN5, UNC93B1, SCGB1A1, ACAD10, SLC46A1, C6, IFITM2, FAM131B, LRFN2, CXXC4, VPS72, C3AR1, BANP, HSD3B7, CD3D, SH3D19, GCDH, CCNQ, PCIF1, TTLL3, CRB2, MBOAT7, DPF3, AICDA, APOB, SNTB1, COPG2, TSHZ3, CDRT4, PRKN, CHD3, OTULINL, DNAH17, MBLAC1, SLC17A5, CCDC141, COL27A1, SYNM, SLC35G1, TMEM267, ROCK1, GOLGA7, SLC4A1, HPX, CA8, INTS10, ZSWIM9, DMTN, PTER, LY9, COX6B2, NUPR2, RBM3, MRGPRX3, PRDM15, LAMB2, HAS3, RPS6KC1, WDR93, CLEC10A, ST6GALNAC3, TAF10, CXCL16, CHRD, DNAH7, TMEM37, DTX1, OAS1, NKAIN2, AHSG, GDNF, CCDC7, TMEM53, TMEM278, DPEP2, CSTF3, AHRR, HAVCR2, LPXN, ELOVL6, KCNJ3, TMEM219, LIN7A, DCAF5, GIMAP6, QSOX2, APOA5, UBE3A, SMUG1, IFI30, LARP6, KRT80, TNN, IDI1, FBLN1, ZC2HC1C, ZBTB40, RHAG, IKZF2, VIPAS39, ATXN1, ZNF280C, CD14, RTBDN, FGD2, CSF1R, FOXL1, CTSO, CCL17, MTRR, DIRAS2, OBI1, CD48, DHCR7, C3, GABRA4, PRICKLE4, CDH17, ITGB3, GPR88, FAM167A, KAT7, VSTM4, P4HB, BCL2A1, XPNPEP1, PITPNM3, ZNF281, CREBBP, APOLD1, MPIG6B, FNDC8, CARF, SHISA9, RBM10, LY6E, NETO2, NFKBIA, TSPAN11, PBX4, FLT3, FXYD5, DGKB, LSR, BOK, SLC6A7, PRPF31, EIF2B4, PALLD, SCARA5, VIM, GC, THBS3, AR, DHX58, PLEKHA8, NAV3, ADCYAP1R1, SFMBT1, PAWR, PLD4, ETV5, PLTP, SFT2D3, FRAS1, SUSD3, CCL3L3, DAPL1, HMGCLL1, ALDH1L1, TGFBI, SCGB3A1, NXPE3, TMEFF2, NOP53, TDRD9, KCNJ15, MIB2, MSLN, NHERF1, GNS, ITIH3, ADAM21, CCL28, SRRM4, SCPEP1, ATAT1, MRGPRX2, CA5A, FOS, CEP43, CP, DLC1, PTPRM, RIPPLY3, ABCB1, CCL25, ISYNA1, NFATC4, DHX29, CLEC6A, STK32B, MYO7A, NFYA, KIF6, MS4A6A, PGAM5, CYP1B1, TBC1D2, SHISA5, LAMP2, SLC26A7, TBX4, HHLA1, IFITM3, STX11, INKA2, SLC4A11, MS4A4A, SELE, TAF11, DTNA, NEXMIF, TTC36, CCN2, STRA6, USP26, SLC4A4, TRIM10, TLR7, GPR65, TMEM198, GUCY2C, ADAT1, MAGI3, CDC73, HSD17B4, DAP, WDR20, VSTM5, LAT2, CTSF, HGSNAT, ALOX15, RGS17, TMEM266, MARK1, MAT1A, LGALS3, RNH1, DHCR24, PWWP2A, PTDSS2, ID1, RDH5, TBC1D17, AMPH, FIGN, NOSTRIN, SH3GL3, ZNF704, RBM28, LFNG, TP53I11, PROM2, METTL16, WNT16, RTN3, LAMC2, LYSMD2, GRM4, EGR3, ARK2N, KIAA1549, PBLD, CYP4F12, GGT5, RCOR1, FCGR2A, STARD13, TRIM7, CD74, EPSTI1, TIMM10B, TMEM203, FBXO4, FOXC1, ABRACL, OTUD3, PTTG1IP, DAB2, ZNF275, TMEM243, TMEM117, BNC2, EFNA4, TECRL, NT5DC2, COL19A1, MPEG1, AGBL5, NAT1, ILDR2, TMEM116, ETNPPL, DPP10, TMEM171, MAP2K2, GUSB, HCST, SPG11, B3GNT9, GABRB1, TRPC3, ASGR1, CD7, MAIP1, PKD1L3, CEP135, CELSR1, PIGB, POU2F3, SH2D1B, TFPI, DMKN, SLC9B2, ZFC3H1, WLS, LOX, PCSK5, GUCY1A2, CMKLR1, TBL2, NSMCE4A, VASH2, ANO1, TXLNG, SLC33A2, CHRNB3, TBX18, SLAMF6, HPDL, PNRC1, DNASE1L2, TIPE2, ROR2, IFT140, DISC1, RNF112, BHMT2, TYW3, MYO1H, KRTDAP, SGIP1, TSC22D4, PLOD1, KY, ECM1, FTH1, HNRNPA2B1, HAT1, NMRAL1, SLC11A1, HEMGN, TAT, PLXNB2, CD248, ELMOD2, A2M, PROX2, CAD, KCNJ6, CYSLTR1, AMBP, RANBP3L, SIGLEC1, SERP1, EIF4B, MSR1, SST, C1S, CNTN6, B4GALNT2, HTRA4, IFI16, THBS4, BEST1, PABPN1, CAMK2A, SLC25A42, HOXA2, DENND6B, C8orf89, KRT7, GLUL, FCGR1A, PTCH1, FBXW10, CCR5, CACNA1D, MRGPRD, CREG2, ESR1, POLQ, C18orf54, IFI35, GP5, SLC13A4, ACIN1, EPB41L5, PTPN18, CNKSR2, APOA2, LOXL3, GBA1, LAIR1, TAF1A, ZNF180, PATL2, RBM15, AKAP8L, DFFB, BTG3, CLDN24, DYNLL2, C11orf52, ZNF329, TAF15, HNRNPUL2, COL8A1, PSMD2, ZIC4, LPAR3, SLC25A33, ENTPD7, TRA2A, C1QTNF3, GRIA1, PLA2G4E, HNF4A, IFNAR2, RNF214, CROCC2, CAPG, B3GALT6, ARG1, TMEM236, CLEC3A, MS4A8, AMDHD2, IQCH, SPTA1, COCH, GRN, CYP4F2, CDK15, IL17B, ZNF616, ESYT3, CDH2, ANKRD29, TTC19, SLC35F1, ERMAP, CA1, MYLIP, KCNE5, RIC8B, ZNF705A, NUDT18, RALGAPA2, GINS3, COG2, EMILIN1, SAMSN1, SAAL1, RND3, F7, LGI1, LMNB1, C1orf159, SMS, TIRAP, IFT172, PLXNA3, GRAMD1B, NME4, CECR2, LBP, NBEA, BMP7, APOA1, RAB7B, LEPR, PDE2A, CD300LD, GOLM1, TMEM151B, THSD4, CNTN3, CMTM3, SLC27A3, FCER1G, ERCC6, DDX55, OPRK1, NAAA, PYCARD, ARK2C, CYP26B1, POGLUT3, PTAR1, CXADR, SLCO3A1, RAB34, KLF1, ACKR5, DEPDC1B, NELFB, SLC7A11, PCDH17, SLC13A3, CCL4, KCNK1, CD84, ELMO3, SLC6A6, AMBRA1, COL11A2, LEFTY1, C22orf23, SLC18B1, TRERF1, TMEM25, CD96, TYROBP, PHF11, FAM184A, CCN5, NRTN, ALB, THNSL2, ID2, RGS3, FUT8, MSS51, KCNA4, DORIP1, SUSD4, DTNB, HDDC3, GIMAP1, FASTKD1, TBKBP1, PCGF6, TMPRSS7, SLC30A8, UBE2E2, TMEM160, PLPPR4, TRPC7, SLC9A5, LHCGR, CTSC, PRLR, PSMB10, LRRN4CL, FGF14, SPAG16, COL4A3, HNRNPH1, LGALS3BP, TENT4B, MUC5B, TRIM62, CCS, RBBP5, FOLR1, ABCD4, HLA-A, PLD5, GABRG3, CD3G, AIRIM, TASOR2, RNF32, NUCKS1, YES1, CDH24, RHOD, ELFN2, PLPPR5, CTSS, OVCA2, KBTBD8, ARHGAP28, FBN1, CATSPERE, LRRC25, NEK1, HIPK4, ADD3, KEL, RAMP3, GPR173, ANPEP, CAMKV, ACSL5, C16orf96, CDK9, WDCP, ELF3, OPA3, MED30, SRBD1, TGFBR2, ERO1A, ARFGAP2, FKTN, ZMAT4, SMAGP, CENPW, GBGT1, MCTP1
Column: 12974_2019_1600_MOESM6_ESM.xlsx-Sheet0-Unnamed_1
Caption: S1, Additional file 2: Table S2, Additional file 5: Table S5 and Additional file **6**  Additional file 6: Table S6. Spreadsheet of Ingenuity Pathway Analysis of differentially expressed genes between female and male EAE conditions

Paper: PMC6858636
